Paper: PMC12263361
Source: Rummagene, which extracts columns of genes from supplementary tables. Genes are given as human symbols even where the study used another organism, and not in the table's order.

Column: fimmu-16-1605185.nxml-Table_1-TLRs
Genes (9): TLR6, TLR4, TLR2, TLR8, TLR7, TLR9, TLR1, TLR3, TLR5
